Gene lists read by software from the paper's tables and supplementary files (Rummagene). Names were converted to human gene symbols, whatever the organism studied; row order is not kept.

Genes (1318): ELK4, STX10, CFAP210, VMA12, SRBD1, BCL2L12, NGRN, WWTR1, KIF23, MINPP1, ZNF740, MFN1, RSPH3, ITGB3BP, IPPK, NR1H2, PRKAR1B, H4C8, UQCC4, PSMB7, SERPINH1, CLTA, RPS3A, PAF1, C1orf232, ZBTB11, UMAD1, TMX1, PGBD4, PSENEN, MAPK1IP1L, COQ4, TSSK6, PSMD8, NEK8, PRDX5, MOCS3, MRPS23, PRRG2, IKZF4, ZNF250, EID1, TRAPPC4, C1QTNF6, PTGS2, GAK, ACP2, UBOX5, FAM174A, MRPL27, ARHGAP11A-SCG5, MICOS10, ARF4, DDX42, ANTKMT, SUPT6H, WDR5B, TOMM70, VIPAS39, SPTLC1, NGDN, DNAJC25-GNG10, SELENOH, TIGD4, LYRM2, CYB561A3, CHPF, PDCD6, TAF1B, KHDC4, RABGGTA, ZKSCAN1, PAK1IP1, ZNF594, GARS1, EGR2, SLX1B, EMC4, SF3B2, SERINC4, ZNF34, RPS19, TFB2M, OGFOD1, TEDC1, U2SURP, AATF, MRPL12, RAD51, MINDY2, COX6A1, ISY1, SETDB1, ZNF875, RAD23A, CTDSP1, MFAP1, ZNF684, MGAT1, ZNHIT2, SETD6, LDAH, EXOC5, ZNF333, ACAA1, ECH1, ATM, MRPS18B, TPRKB, TRUB2, UVRAG, RPL27A, C2orf42, MOSPD3, WDR1, PRPF19, MRPL52, TP53RK, TOP1MT, TANK, CREBZF, NUP35, GIN1, TAF1C, PDRG1, NDUFS3, SLC25A11, RPL19, UGGT1, ZNHIT1, ATF4, PIBF1, ATG101, PLAC8, DAXX, EDEM2, SPTY2D1, CPEB4, FUBP3, COMMD10, EIF2B2, SBNO2, RPL15, VPS4B, SRF, TMEM175, UNC45A, TESK1, EIF3D, LRIF1, PDAP1, WDR25, TMEM208, LYPLA2, ACTR6, PIK3R2, PEX16, PIGO, GTF2A1, TPK1, FBXO38, CYB561D2, PYROXD1, PPP1R15B, WDR90, FAM50B, TIMM10, ECD, PRKAB1, METTL18, ZNF12, RPS14, GGA1, ARPC4-TTLL3, XAB2, LEKR1, RRAS, SLC45A4, RPS27A, LRRIQ3, PSME3IP1, SRP54, UTP25, TUT1, CAPZA1, SCNM1, RUBCN, SYVN1, NDOR1, ZNF585B, PRR3, TAF12, DNAJB9, EGR1, DNAJC7, KXD1, TMEM209, RPS21, KBTBD4, SZT2, OSGIN2, CCT5, TADA3, CACYBP, MTHFR, RBM45, COX8A, NME1, ARHGAP1, HOMER1, RBSN, RBM19, PHOSPHO2, XRCC4, SFSWAP, ING1, BRF2, ZNF780A, POM121C, ZSCAN25, TMBIM4, NUDT1, RBAK, COA5, AKT1S1, GPATCH4, DDX46, CAP1, TEX22, ZNF696, CZIB, LIMA1, ATG3, KLHDC4, SRP19, TXNDC17, BOLA2, LEMD3, SSR2, ZSWIM3, KNOP1, OARD1, PHAX, NCEH1, PIK3C2A, POLR2M, MPZL3, HIRIP3, C9orf40, WDR83OS, EBNA1BP2, SEC11A, PTPN23, HIF1AN, UBA52, CCT2, APEH, H2AC18, HARS2, BBIP1, MED17, PARS2, TRAF7, RARS2, DAPK3, JMJD8, TNKS2, TBC1D17, ARL5B, ABCG1, SNX3, ATP13A1, CSNK2B, PRPF6, SND1, RPS20, MRPL24, DDX41, FARSA, USP16, MZF1, RABL2A, ARHGAP9, INO80B, NDUFA13, AP3S2, GTF2H2, BOLA2-SMG1P6, UBL7, PDCD7, CCDC174, ORC3, TIMCC, SLC35E1, SRRT, MICOS10-NBL1, APBB3, FMC1-LUC7L2, ZBTB9, YBEY, PPAN, ZC3H15, EFCAB7, ALG14, EXOC2, H2AC19, EIF4E2, TMBIM6, H4C2, RAD50, UBXN6, COPS7A, CLPTM1, DNTTIP1, DUSP5, ZGPAT, SLC30A6, FBXW2, PEX11A, POM121, FAM32A, ITPRIP, CCAR2, TMEM258, PARG, TEFM, TMEM126A, RBM28, ARPC1A, APPL2, SH3BP5L, PRKAR1A, SUDS3, ZNF687, AAGAB, UBR4, VMP1, BRAP, IQCH, MYL12B, ERBB2, EMC7, PPIL3, PSMC1, FPGT, HSPE1, PAFAH1B2, ANKRD54, MLF2, TINF2, EIF4A1, MIMS1, DIS3, RUNDC1, PDCD6IP, NUDCD3, ASXL2, DNAJA1, HEXA, PSMD7, ODF2, PSMC4, SRSF4, AFG2B, SAXO1, TBCE, CCNL1, SENP1, EIF2S1, MUL1, AREL1, WDR55, UBP1, SASS6, KCTD5, YAE1, FDPS, WDR93, NAA35, DMTF1, ZNF548, BCLAF1, JOSD2, ZDHHC4, PCYT1A, EDC3, CUL7, ZCRB1, ZNF787, SMIM15, IRF3, SF3B5, FPGT-TNNI3K, SPATA33, GNAI3, ZNF26, RPL26L1, WDR83, DCUN1D5, SRD5A1, POLR2H, NSA2, RABIF, SLC25A26, CHURC1-FNTB, GART, GRPEL2, CDC45, ZNF335, CTDNEP1, RPS18, INAFM2, BANF1, RPL32, DBNL, FOSL1, SLX4, TCF7, STYXL1, LONP1, AURKAIP1, SLC4A7, DDX27, SAP30BP, ZKSCAN3, CSAD, BLOC1S1, ZSCAN9, ALDOA, GOSR2, SF3B6, FKBP2, UBXN2B, POLRMT, TRMT6, MRPL38, RHOT2, TCP1, RARRES1, FAF2, CNST, KATNIP, AADAT, APTX, IER2, DDX19A, PIK3C3, CENPQ, AZI2, MORN1, DUSP2, NME7, CORO1C, RFC2, WFDC3, GPR137, LRRC49, NUMA1, RPS13, NAGK, ATXN2, ZNF322, MRPS21, FHL2, MRPL53, MTMR2, ZNF701, MRPL54, ATG5, TATDN1, RPL28, ARHGEF7, XPC, ZNF230, ACIN1, SDHD, ADPRHL1, GOLPH3, KMT5A, ULK4, ZMPSTE24, RPS7, CDCA5, DXO, STX4, TOGARAM1, AQR, PRPF3, TXNL4B, EIF3I, ERCC1, GAPVD1, MYO19, LNP1, ARPC4, POLDIP3, RIMOC1, TMEM38A, SLC30A9, SLC25A32, DCPH1, ZFYVE16, SPATA2, ANKRD34A, CCNDBP1, RAB7A, DNAJC14, DHX34, THAP10, LRRC41, AP4E1, EPM2AIP1, C9orf78, IMMT, RSL24D1, TUT7, TFG, LRSAM1, NPAT, THADA, RRN3, C19orf44, ACTR2, MINDY3, ISY1-RAB43, ELOC, TPM3, TTC14, GTF2H1, RAB11B, COQ10B, RAMAC, YKT6, ADAM17, ANKRD31, FRA10AC1, MAPKAP1, RBM8A, TTC13, UQCRH, LCMT2, LRRC46, ODR4, PIGBOS1, AP5M1, ANKRD42, COX10, ERCC5, ANKRD13D, NCSTN, ZNF888, RPL26, CDC50A, ZNF84, SREK1, EEF1B2, KCTD16, RACK1, UBXN8, NOLC1, RPL37, SMIM14, E2F4, ST20-MTHFS, DDIAS, GRWD1, GSPT1, LAMTOR1, CCDC47, SDF2, VPS33B, DPP8, LRRC61, IFT81, UBE3B, RNF167, DDX47, ZNF557, CCDC28A, LLPH, KATNA1, TRA2B, XRCC5, VPS37B, NR4A1, POLR3GL, CAGE1, RRP9, HSPD1, CD2BP2, CKS1B, ZSCAN5A, KLHL20, LSM3, C1orf74, HIGD2B, BOD1L1, TAF10, IPO4, TTI1, LENG8, SERBP1, PYGO2, ATP6V1D, CHCHD2, MTA2, TM2D3, TIMMDC1, CCDC77, ARPC3, TMEM179B, TMEM87A, NUP54, PNKP, NOC3L, MTMR4, ACAD10, ZNF174, SCFD1, TUFT1, STOML2, SF3A3, RPL13A, TIMM23, MTPN, GTSE1, UTP23, CATSPERD, UBLCP1, NECAP2, UFC1, SMG7, RBM34, ERI2, ZNF562, ZBTB45, SPSB3, TMEM167A, PCNP, RABGEF1, FBXO22, IFT70A, NSUN6, LARS1, WASL, SYF2, TMEM138, C1QBP, BABAM1, CYSTM1, BCL2L1, ARHGAP11A, NKIRAS2, PIH1D1, DPP3, THAP5, KAT5, ARFIP2, THOC5, MAPK8IP3, ATP5PF, NDUFS2, EPN1, CALR3, DCTN5, TOMM20, DDX39B, BRIX1, ARID4A, LYSMD1, FNBP4, ZNF2, TOR1A, RNH1, PSMD9, RPS25, TRIM4, STK35, CHERP, ZNF414, TOMM6, P4HB, OGFOD2, MEF2A, NDUFB9, MUS81, LRRC8A, MCM8, NCAPG, COPS5, POLR3D, FAM149B1, SECISBP2, TFCP2, MCRS1, ARFIP1, LTN1, SMTN, SLX1A, BUD31, TMEM248, FAM228B, SLC25A45, PGS1, RSPRY1, CHAMP1, DBR1, KIF9, STK16, PGAP3, COX7A2, GANC, PPP2R3C, ARFRP1, ODAD3, CAMKMT, CAAP1, ABCF1, RPS26, EME1, RB1CC1, CCDC134, SCAND3, SRSF5, PPIG, RIOK3, KYAT1, GNPTG, FIRRM, WARS1, AHSA1, DDX21, DDX19B, VPS53, KDM5A, LZTFL1, RNMT, FASTKD4, CLN5, ZNF512, BBS4, PTTG1IP, AFG3L2, SLC33A1, DDX11, THUMPD3, NRAS, NARS1, SNRPG, CFAP298-TCP10L, PHF23, HNRNPD, CLPTM1L, REXO5, PCGF1, MED18, MRM2, MAPDA, TTC17, AIP, ZNRD2, MVB12A, SERP1, SACK1H, DRC9, ST7L, ZCCHC7, SURF6, RGPD1, BZW1, C12orf57, ZFPL1, SZRD1, RSU1, TSSC4, ATG7, B9D1, WDR73, FIBP, COX14, VRK3, RCC1, KLHL28, FMC1, TMEM234, DPH3, MMUT, DPM1, SMIM7, C17orf100, DPP9, RABL2B, BATF2, DNMT1, ARK2N, RBM22, COPB2, ENDOV, MIA3, CKS2, ARL4A, RECQL5, TPD52L2, NKIRAS1, BAG6, PCNX3, CPNE1, NF1, MAD2L1BP, MCL1, RBBP4, LRTOMT, PSRC1, ZKSCAN8, GLYCTK, FCF1, MAK16, PHB2, TNFRSF10B, TIGD6, C6orf89, U2AF2, LENG1, RPS27, MRPS18C, NDUFS1, EIF2B1, NFYA, BOLA2B, COG8, CSGALNACT2, ZNF226, PLEKHG2, LSM5, ATP5MK, CCNT1, C6orf52, CBLL1, METTL15, PRKCSH, MED31, RWDD2B, PTGES3L, BCL10, ACYP2, MED11, RRP12, BTF3, SEC13, TRMT44, EXOSC4, ZSCAN16, WASHC5, UBE2M, TPX2, SLC35A5, SNRPC, GTF3C1, PIGB, ZNF121, MON1B, SOWAHC, SLC25A44, NTMT1, EIF2A, NDUFS5, DHX8, HYPK, DECR1, SYCE3, BLOC1S5, IFT22, FANCD2, SCN11A, SSR3, SEC22B, COG3, ERCC6L2, CFAP57, MARCHF6, MEIS1, MTG1, NIF3L1, SRSF7, KTI12, SDCBP2, ZSCAN32, KIF18A, TMEM222, PYM1, TAF3, SHOC2, MCM3AP, ANKRD24, USP19, ZNF324B, DHPS, MTRF1L, COA1, NFX1, PIGW, WHR1, ALKBH5, KIAA0753, OXNAD1, ZNF324, EIF3L, NUDT21, TRIP4, CARD8, YJU2B, MRPL18, MLH1, POLI, WDR74, CDKL3, HSP90B1, KLHL18, SKIC2, ZNF397, GNL1, USP20, ALG10, B3GAT3, CHURC1, ESCO1, ATP6V0D1, ALG10B, PFKFB3, ELP5, NDUFB5, CPT2, FEN1, TMEM230, PLOD3, GABPA, LTV1, BLZF1, HMBS, USP32, QNG1, FRRS1, MAP3K14, PPHLN1, DENND1A, ANKRD17, MTNAP1, UFD1, MRPL34, USF1, COG4, SEPTIN10, ZNF408, TIMM29, CTU1, RIOK1, POLDIP2, RFC4, MYL12A, APBA3, NUF2, ASB1, TARS1, ERH, CFAP36, METTL3, UBE2V2, NME1-NME2, MAP3K7, CCDC71, SCAND1, RPL35A, GFM2, WDR36, ING4, MBD1, HAUS6, RPRD1B, RRAGA, TTC9C, SIRT6, PTK2B, SKIC8, SOCS7, TYW2, UNC50, ZNF155, CPSF3, DYNLT2, USP36, ZNF473, TPGS1, TPM1, SLC35A4, C10orf88, NOSIP, CLHC1, NPRL2, TMCO1, THAP1, ZBED11, MTR, GCFC2, SLC39A13, AAR2, GTF2H3, TOMM40, PTGES3L-AARSD1, THAP7, TBCC, CDC37L1, SNRNP200, ARC, SHC1, PCM1, INTS3, GNL2, NSMCE2, ERMARD, NUP214, EARS2, CRADD, BICRAL, PRCP, RPF2, NCBP2AS2, PDE12, CDK11A, CSNK1A1, NR1H3, SRFBP1, VPS52, USE1, SNRPE, NIP7, ZNF221, MARS1, CNTROB, TTPAL, SLC39A9, HARS1, VIRMA, SNRPB2, CARS1, CALU, CDK7, NOP10, TMEM203, FBXW9, CDK11B, C18orf32, GATAD1, KHDRBS1, DIABLO, CEP20, EIF2AK3, C19orf25, GTF2H2C_2, GTF2IRD2B, RAB5IF, PARN, KAT7, TRMU, RGL2, INO80, CHUK, VCF1, RMND1, TMEM184C, SNX16, H4C9, TMEM67, DHRS7B, RPL6, ACOT8, PRIM2, MYBL1, MRPL47, MKRN1, MEGF8, C2CD3, PRMT3, ZC3H10, TM9SF4, NELFE, CWC25, FOS, RIPK1, ZDHHC5, UTP3, SH2B1, ACOX3, FIS1, MORC3, ZBTB38, SLC75A1, ZNF668, ATPSCKMT, YIPF5, GOLGA1, TRMT112, PREPL, SETD5, HAT1, MDM4, SNRPB, RPL27, OGG1, PFKM, POP5, RBM12, SLC60A2, GTF2H2C, SEC24A, AAK1, GOLGA3, MRPL10, SF3B3, ASB6, TRIM35, EIF3H, ARIH2, WDR48, ZNF200, RPL29, PEX2, VTA1, RAPGEF6, HELQ, HPD, PDCD11, ZNF184, SUB1, SSBP1, PPP1R11, LTO1, NUP58, GATM, MAGEF1, TTC1, THG1L, STK38L, PPME1, ADPRS, TIGD1, PNN, CTTN, PAXIP1, CYREN, UGGT2, RPL24, TSNAX, DNAJC25, C14orf119, H4C3, SPG11, MIDEAS, ZNF585A, ZNF24, MAPK7, PALB2, RAB11A, RER1, SIKE1, HPS5, COPG1, STAU1, MPDU1, ZNF384, NCOA7, ZCWPW2, PIGG, EEF2K, AAAS, FOSB, OVCA2, EIF1, PDLIM5, TUBB4B, KLHDC3, ZNF646, NCBP2, PPIP5K2, RPLP2, ITGB5, INTS4, NUTM1, SERINC3, TMEM198, MARK2, SEC16A, ANXA4, PPIH, OTUB1, HSPE1-MOB4, HSPA4, UBE4A, CFAP298, MRPL20, PSMD12, C11orf24, SEC24C, PLPBP, DCAF13, MAGOH, CDK13, PAIP2, GON4L, ZNF222, FASTKD5, MED8, TM9SF2, MIEF1, ZPR1, GINS3, ECI1, VPS72, DDTL, MLEC, SLC50A1, ARPC2, HNRNPUL2, PURB, BCL2L13, ZNF197, PROSER3, SNRPD1, GPANK1, TMEM101, RPL38, EFHC1, COPA, HERPUD2, RGPD2, STAM2, LUC7L2, PTRH2, ZNF79, KIFC1, PARP3, RIC8B, NMBR, OPA1, OSGEPL1, SCYL3, HMGXB3, PGAM5, NUDT15, PRKAG1, WDR45B, CCDC9, TAF13, TIMM10B, FZR1, ALKBH2, PARD6B, COMMD2, SEC14L1, STK11IP, MEA1, EIF1AD, RPL12, ITGB1BP1, CHMP7, NSUN5, ARMC5, RBAK-RBAKDN, YIPF2, FBXL12, NSMCE1, TSG101, DDX5, DHX38, GLB1L, TSLIG1, ACTR3C, ZNF165, ZNF721, AP1M1, CSNK1G1, VPS26C, TNPO3, ZNF497, BCDIN3D, ELAC2, MAP3K13, ZCCHC9, CHCHD5, PPIL4, DMAP1, SMYD2, TUFM, PEX6, PTER, DR1, RPS6, WDR35, DDT, MANBAL, STK4, EYA3, UBFD1, PPAN-P2RY11, TM2D1, AFTPH, SDHB, IQANK1, TSR3, NUP160, SNAPC5, TAF7, PPP2R1A, LOC114841035, PRORP, SF3B1, RFWD3, ZNF593, TPR
Column: 41593_2025_2050_MOESM3_ESM.xlsx-Supplementary_Table_7-ELK1_all

Genes (375): ZSWIM3, ARC, SDCBP2, TOMM70, CSGALNACT2, PPP2R1A, MIEF1, SACK1H, MAPKAP1, SLC25A11, RPS13, CENPQ, PLOD3, SLC25A45, TNKS2, VPS53, UBP1, NUP35, ZKSCAN3, DNAJB9, LRTOMT, TPX2, SCN11A, RPS21, MARK2, ZCCHC9, LAMTOR1, UFC1, DNAJA1, TCF7, LYPLA2, ZNF585B, YJU2B, MARCHF6, PSENEN, RSPRY1, PGAP3, GATM, TBCC, TOMM20, HSP90B1, CDK7, ARID4A, PAF1, ZNHIT2, MANBAL, SLC35A5, SDHB, AAK1, MBD1, ASB1, MTHFR, JMJD8, NUP160, ATXN2, ARHGAP11A, HAT1, ECI1, ZC3H15, ZNF26, EIF1, BATF2, NUDT15, DCUN1D5, DENND1A, TRMT6, PLPBP, KHDRBS1, DHPS, TM2D3, PYROXD1, EYA3, C1QTNF6, EIF4E2, ACOT8, CTTN, CRADD, TMEM175, NF1, HYPK, HERPUD2, FOSB, FKBP2, GAK, CYREN, COPG1, PYGO2, ANKRD54, UBE2V2, NFYA, MLF2, ZNF333, ATG3, B9D1, FOSL1, ZNF155, SMYD2, FBXL12, OARD1, ERCC1, ZBED11, TTC14, FZR1, ALKBH5, CDC45, PFKFB3, UFD1, ZNF12, ZNHIT1, ARHGAP11A-SCG5, AFG3L2, WDR93, LEMD3, RABL2A, ZNF322, SEC13, CCDC28A, PIK3C2A, ZNF250, LNP1, LOC114841035, RAMAC, CYSTM1, MLH1, CAPZA1, ZNF324, GTSE1, TUFM, SLC50A1, OGFOD1, FPGT, TOMM40, CSAD, PDRG1, THAP5, NCEH1, CHCHD2, MED8, LTV1, ZNF414, HMBS, TTPAL, GCFC2, UGGT2, DHRS7B, ZNF701, ZDHHC5, CDC50A, SLC25A26, UVRAG, SZT2, TMEM126A, CHUK, PPIG, UBOX5, PCYT1A, ASB6, RNH1, SRP19, SOCS7, DHX8, DIABLO, UBE2M, CPSF3, SCAND3, UBFD1, RABGGTA, AP4E1, MMUT, OGG1, ANTKMT, SDHD, WARS1, PRPF19, HNRNPD, SZRD1, DDX21, ANKRD31, MUS81, SRSF4, SBNO2, ZBTB11, COX10, PEX16, DUSP5, TBC1D17, SERINC4, EIF3L, NEK8, CTDSP1, PARS2, HELQ, NR4A1, VPS37B, ZGPAT, STK35, CCDC134, NUP54, POLRMT, IFT70A, TRMU, BCLAF1, YAE1, ZNF740, EPM2AIP1, CHPF, CFAP210, CARD8, ZNF34, TESK1, SND1, WDR1, SERBP1, MKRN1, PARN, PRIM2, PTTG1IP, ZPR1, VPS33B, FAM174A, RACK1, ZNF222, PAXIP1, CPEB4, PIGG, RNF167, MTNAP1, TMEM198, TIGD1, ZNF324B, BZW1, TIMCC, RPL19, STX10, STK38L, KLHDC4, NUDT21, PCNX3, ARPC1A, USP16, MTA2, NDOR1, EIF4A1, RSU1, MAPK7, LRRIQ3, ZSCAN5A, MCRS1, FPGT-TNNI3K, ACYP2, INAFM2, TMEM203, CPNE1, ZCCHC7, AZI2, AATF, QNG1, CREBZF, ALKBH2, NTMT1, HAUS6, MTR, ELK4, ZNF585A, SMTN, KATNIP, NAGK, TUBB4B, FHL2, COQ10B, IQANK1, ABCG1, TRAPPC4, PSME3IP1, KLHDC3, NSMCE1, RBM12, EARS2, BICRAL, EDEM2, ZNF721, GNL2, TMEM184C, SUB1, MEA1, ITGB1BP1, CTDNEP1, WDR25, EEF2K, GTF3C1, TMEM67, RIPK1, PSMC1, ZBTB38, FIS1, TMEM179B, MRPL18, ZNF562, AKT1S1, SLX4, TCP1, NUMA1, DDX41, MRPS18C, TTC17, AIP, SLC75A1, SCFD1, MCM8, SPATA2, RABIF, TP53RK, RRP12, ZNF230, OSGEPL1, CHURC1-FNTB, PDCD6IP, ZCWPW2, ITGB5, RBM8A, PEX11A, ARL5B, SRF, RWDD2B, RPL13A, AFTPH, SNX16, LZTFL1, CDC37L1, ARHGEF7, DBR1, ARMC5, NPRL2, SRBD1, ZBTB9, PIK3C3, PHAX, MPDU1, CPT2, CHURC1, PHOSPHO2, DAPK3, INO80, TMEM209, WWTR1, ELP5, TUFT1, GRWD1, RPS25, KNOP1, EMC4, RARRES1, ZNF121, USP36, ARFRP1, ZDHHC4, IER2, VCF1, IFT81, ST7L, U2AF2, INTS3, RPS20, ANXA4, KATNA1, KTI12, GART, MYBL1, CYB561D2, C10orf88, WDR48, AFG2B, SPTY2D1, FASTKD5, ERBB2
Column: 41593_2025_2050_MOESM3_ESM.xlsx-Supplementary_Table_7-ELK1_unique

Genes (443): TIMM13, PPEF1, PEMT, TMED10, PPM1G, ARL16, SCO1, NDUFB3, FBXL19, RNGTT, DEPDC1B, SNUPN, FLOT1, SIRT3, TIPARP, BLOC1S2, PPIL2, BRD9, SF3B4, CLPX, RPL22L1, OGT, CFAP20, CRTC2, SDHAF2, ARHGEF39, WDR53, MOB3C, NOL7, CDK17, PLAA, RRS1, COX16, NSUN3, PPP1R35, CCDC51, TFAM, RRM1, CHORDC1, POLR2C, METTL25B, METTL2B, MRPS34, DPM2, OTUD5, CYB5D1, TF, POLA1, LMAN2, CEP164, GALK2, VCPIP1, ZBTB6, NEK9, WRAP73, MED14, ALG3, PTRHD1, SUPT16H, IGHMBP2, KLRG1, CYB5R4, MCFD2, CYSRT1, MRPL21, ATP7A, GTPBP3, TRAPPC12, CTNS, DNTTIP2, SENP7, SPATA17, TTF1, KRR1, CDC42SE1, GHDC, ATG16L1, WDR24, NSL1, UTP11, BLOC1S6, GABPB1, SCAMP4, TMEM60, COPS9, PI4KA, PHTF2, WRAP53, ACO2, MYG1, MCM7, NBPF11, CLN3, TWNK, FAM156B, DYNLT4, CCNH, CSTF2, GOLGA5, MRPL51, JMJD4, PIH1D2, PUF60, EIF3F, YARS1, CAPRIN2, SPHK2, TCEANC, MCAT, SNX1, AP4M1, CAPN15, TERF2, SNIP1, LAS1L, ZNF263, ZNF277, FBXO31, TMEM14B, UBXN1, KIF22, DPM3, EXTL2, ZRANB2, DCDC1, RAD18, SGTA, SYMPK, IPO13, ZSCAN22, PGK1, ZNF674, UBR1, CYTH2, SNAP23, DOCK4, IFT74, TAF1D, TOMM22, MTIF2, DYNC1I2, POLR3A, SHPK, FBXW11, RBM3, COX6B1, C19orf53, INTS9, FKBP1A, RNFT2, PSMA5, BTBD1, METTL2A, GPATCH2, NUP88, M6PR, ZFP36L1, EXOC1, OFD1, VPS11, TMA7, EEF1AKMT4, ATG2A, COXFA4, RPS16, RPL18, EIF3G, TP53, GNL3L, RBM6, STMP1, TEX10, DDX49, BLOC1S4, RALY, ELP6, GOLGA2, CLASRP, NCAPD2, IK, PLGRKT, PCID2, ZNF622, DNAAF19, URM1, REXO4, FERRY3, MED30, MITD1, HMBOX1, STOML1, TUSC1, DROSHA, SLC4A2, TMEM115, FSIP1, TBL3, NBPF12, CIB2, SNAP29, KDM5C, SPRING1, DIAPH1, ZNF546, ARID3B, LSG1, TATDN3, RPL21, LPXN, CLTC, NUDT2, MIER1, AP2B1, C1D, CLP1, ZNF791, TOPBP1, USP4, PPIL1, RPLP1, RPL31, SMARCC2, NOL6, LAMTOR5, SART1, INTS14, EXOSC3, MRPL43, MRPL48, MTMR14, YIPF3, CEP135, XKR7, ISG20, UBA2, JAGN1, RPL11, MTBP, ADPGK, ZKSCAN4, RBM18, CDK5, VPS13B, ZNF490, NOL11, COPS2, DZIP3, NAXD, NKAPD1, LONP2, ZNF425, NUDCD1, NKAP, NDUFA2, CCDC40, ADAT3, RTEL1, SLC30A5, EEF1AKMT4-ECE2, LMBRD2, ZNF239, KIF24, STEEP1, MRPS31, COG7, TMEM14C, DAD1, ATR, TAF2, GORAB, EFCAB11, PSMD13, MTMR9, DNAJC24, XPOT, FBXO45, RALGAPB, CIP2A, TGOLN2, AP1AR, CENPH, SLC24A1, ISG20L2, SCAMP3, RARS1, PTBP1, BTBD19, IP6K2, SLC4A1AP, AP5Z1, EME2, LOC730098, DHFR2, SNF8, RPS3, CTR9, VPS33A, NIT1, MRPS33, YJU2, DCAF11, STAT1, ZDHHC6, USP9X, DNAI4, ABCC11, COQ6, CENPO, FLAD1, TTC7A, CSTF2T, C5orf22, NRL, DIAPH3, EIF2S3, CPSF7, ZNF81, TDP1, TRAPPC2, ZNF558, OTUD7B, CHMP3, CHMP2A, EIF5A2, CYP4V2, WDFY2, DHX36, TMED7, COPS3, NUP107, GEMIN8, TBC1D16, FOXA3, HIKESHI, RPL10, HSPBP1, MLLT11, PSME3, TAF11, SMG5, PFDN2, DCLRE1C, SKP2, LSR, TMEM267, HSPA9, GABPB2, ZNF529, PEX12, CUL4A, WASF1, RUVBL1, SWI5, CDC40, NUDT5, RAD51AP1, CXorf58, CDC123, VTI1A, RPS15, ZFP91, HEMK1, INTS1, BMS1, TMEM9B, MRPL13, SSR4, TECPR1, RPAIN, GPR108, GON7, SRRM2, GLE1, COPE, SLC25A53, BKGD, CNOT10, TMEM127, BORCS5, FAM156A, RPIA, TMED7-TICAM2, SNX12, HDAC8, FANCL, EFTUD2, FAM161B, SUPT7L, RBBP5, HGS, ELP3, NONO, ADPRM, ZNF398, GFOD2, NXT2, CIAO1, MEIG1, GPX1, NDUFS7, AP1S2, RRP15, CNDP2, MAN2C1, TMEM161B, SDHAF3, VPS25, CSNK1G2, POLR1C, TMEM223, ALG8, SLC38A10, UQCC1, IDH3G, RNF216, MDN1, CSTPP1, RUSF1, NQO1, PHF5A, CTSC, ETF1, MYBBP1A, AP3S1, TRIP13, SRA1, NDUFAF1, MRRF, SRCAP, LIX1L, SACM1L, S100PBP, C8orf44-SGK3, LRRC47, STX16, UBR7, SNAP47, HYCC2, COMMD4, RPS6KB2, ATP6V1H, ATP5MC2, NAA38
Column: 41593_2025_2050_MOESM3_ESM.xlsx-Supplementary_Table_7-ELK4_unique

Genes (1386): DCPH1, PPIH, PURB, FLAD1, SLX1A, UQCC4, LMAN2, TMEM38A, RBAK-RBAKDN, LENG8, IK, TMEM127, SRSF5, ZSCAN16, ISY1, ZNF79, HIGD2B, LIMA1, TDP1, MDM4, FAM161B, C9orf78, NARS1, AADAT, GABPB1, SNAP29, UBXN8, SLC35E1, TUT7, PARD6B, WHR1, S100PBP, C1orf74, RRM1, TAF12, CLN3, PHTF2, PPP1R15B, NOP10, LRRC41, RAD50, TTI1, SLC4A1AP, CKS2, ZNF646, C5orf22, HDAC8, CHCHD5, MRPL43, ACO2, XRCC5, ARFIP1, EIF2AK3, C12orf57, MED30, COX6B1, POLR3D, RARS1, TUT1, ADPRHL1, SLC60A2, NBPF12, PTBP1, NUTM1, TRIM35, PYM1, KHDC4, GTF2H2C_2, COPS3, VTA1, ZNF165, ZBTB6, BLOC1S6, YJU2, KLRG1, NSMCE2, ZNF425, DNAJC25-GNG10, DDT, TSNAX, TMEM267, GGA1, TTC9C, MON1B, PPAN, ATG5, NIF3L1, CCDC40, BCL2L12, DAD1, COA1, MTMR14, FAM228B, TPRKB, BAG6, WDR74, NDUFAF1, DNAJC14, TIGD6, DNAJC24, VIRMA, PARP3, VPS13B, POP5, DCDC1, GOLGA2, RPS3, DNAJC25, SECISBP2, INTS14, RPL28, MEGF8, RIOK1, POLDIP3, ZSCAN9, MYO19, TNPO3, MIA3, VPS26C, FRA10AC1, WDR73, C1orf232, SKIC2, PHB2, RAD23A, OVCA2, PCM1, ZNF221, LRRC61, ZFP36L1, JMJD4, FIRRM, PRPF3, OSGIN2, APEH, VPS4B, TMEM14C, CCT2, GNAI3, U2SURP, CFAP20, BCDIN3D, LSG1, TPK1, SLC30A6, METTL3, POLR1C, ECD, MEIG1, NIT1, PSMD7, VPS52, PIGW, TIMMDC1, MORN1, MED17, APBB3, DYNLT4, DNAI4, MRPL51, MTMR4, FMC1-LUC7L2, RPLP2, ACAA1, H4C3, SMIM7, UBA2, SLC33A1, SETDB1, ERH, SRA1, LYRM2, HPS5, CDC123, RIOK3, EFCAB7, UBXN1, MTMR2, BRD9, TAF1B, CHMP7, GTF2A1, RARS2, UQCC1, NCAPD2, CCDC174, TAF2, ATP6V1H, CTNS, ARF4, RBM3, BORCS5, SHOC2, RIC8B, DNTTIP2, COMMD2, MOB3C, GPATCH2, CDK11A, RPS18, SH2B1, ATM, ECH1, ASXL2, MEF2A, CD2BP2, COMMD4, ARPC2, FBXO38, CNTROB, ISG20, TRMT112, SCAND1, ISY1-RAB43, PRCP, HNRNPUL2, CCDC71, ZNF81, RAD51AP1, ARHGAP1, CLPX, RPL31, H2AC19, BTF3, KBTBD4, RPL27, WDR83, NRL, RBM19, DCAF11, ZNF668, CCNH, MRPS31, MRPL13, TAF13, DOCK4, COG8, THAP10, PSMD9, LRRC46, CHMP3, SF3B4, TM9SF4, WRAP53, HSPE1, CEP164, STEEP1, NCSTN, NUDT2, RBM22, SEC14L1, REXO5, SCAMP3, IGHMBP2, FIBP, ACIN1, RRN3, DIAPH3, CCNL1, TIPARP, MRPS21, CHORDC1, PRKAR1B, TMEM258, TEFM, RALY, WDR5B, PDCD11, SLC45A4, TINF2, SLC35A4, CALR3, FAM50B, AP5M1, RBM6, TPM1, FBXO31, HARS2, CYB5D1, POLA1, TTC7A, NSA2, TECPR1, TSLIG1, ATG101, HSPA4, NSL1, TTC13, SHC1, DIS3, TCEANC, SWI5, ANKRD13D, RER1, SERINC3, PIGB, BCL2L13, EPN1, CCDC77, METTL15, UBE3B, ZNF548, COG7, DDTL, WFDC3, NDUFB3, FAF2, GNL1, RRS1, PRMT3, MOSPD3, AP3S2, ZNF24, SDHAF2, MYL12B, TYW2, BRF2, RFC2, CHMP2A, MRPL34, EIF2A, BCL10, PGS1, EEF1B2, GINS3, PUF60, HIKESHI, ISG20L2, SPG11, OTUD7B, BLZF1, RAPGEF6, KCTD5, NAXD, OFD1, SKIC8, PSMA5, ATP5MC2, ARPC4-TTLL3, RPRD1B, FMC1, GPR137, JAGN1, NAA38, ANKRD17, FERRY3, IMMT, GNL3L, USP32, ATF4, RPS27, SYF2, TRAF7, TMEM87A, TMED7-TICAM2, UTP25, EIF3F, EFTUD2, COQ6, CAP1, CAAP1, RPL6, SENP7, RBAK, MDN1, LONP2, GLB1L, INTS9, UBLCP1, ARID3B, NCBP2, EXTL2, RAD18, P4HB, SRRM2, FDPS, NUP214, DBNL, RSL24D1, DROSHA, WASL, FBXW2, DZIP3, YIPF5, REXO4, AP4M1, MRPL52, WDFY2, TMEM138, GPATCH4, ZNF239, AURKAIP1, SNX1, BANF1, CHAMP1, UNC45A, XPOT, FEN1, UTP3, GHDC, GLYCTK, HOMER1, PRKCSH, KIF9, CEP135, UNC50, CEP20, CCDC51, RAB5IF, METTL2A, RGL2, SLC25A44, TMEM248, RGPD2, APTX, MTG1, NIP7, COPE, ARHGEF39, ZRANB2, DR1, APBA3, BRIX1, IPPK, EID1, SLC30A9, RPS26, DYNC1I2, C18orf32, ESCO1, PPP2R3C, GOSR2, IRF3, MZF1, STAT1, TFCP2, ATP6V1D, TFG, STAU1, RUVBL1, NOL11, RPL26L1, MARS1, FOS, KCTD16, MAK16, ARPC4, ZNF384, SMIM15, WASF1, EEF1AKMT4-ECE2, MRPL48, RPIA, ALG10B, ZBTB45, CUL7, ZNF184, CYSRT1, ZNF780A, SDF2, TPR, RHOT2, ALG10, MRPL53, VMA12, MORC3, COX6A1, CLP1, TPGS1, DDX39B, TRA2B, TRMT44, TRAPPC2, IDH3G, TRAPPC12, CIB2, DDX11, ENDOV, NUDT1, DHX34, SNX3, STMP1, MRPL38, MRPL27, PLGRKT, PIH1D2, EIF1AD, TATDN1, ING1, NDUFS1, ERMARD, KIF24, ZNF696, EXOC1, STYXL1, TIMM10, EEF1AKMT4, UBA52, PLEKHG2, MED31, TEX10, PAIP2, MRPL10, RBM45, MAPK8IP3, TXNDC17, TMEM101, STAM2, KXD1, WASHC5, POLDIP2, NFX1, SNRPB, SCYL3, PHF5A, COPS9, EGR2, NSUN3, TIMM29, CFAP57, SETD5, COX8A, CRTC2, MAGEF1, BTBD19, SASS6, FANCD2, EIF3D, PEMT, NMBR, TMEM161B, DXO, BABAM1, TOR1A, MED18, RAB11B, AQR, SF3A3, ZMPSTE24, GPX1, NDUFS7, PFDN2, NCOA7, SCAMP4, MIDEAS, GARS1, RAB11A, PRDX5, NKIRAS1, YBEY, AP2B1, C1D, PALB2, GATAD1, TMEM115, SRD5A1, ELOC, GOLGA5, ACOX3, TERF2, COX16, VPS33A, TANK, SRCAP, TEX22, LEKR1, MLEC, TMEM14B, DDX47, LLPH, H2AC18, PPHLN1, FBXO22, NSUN5, ZNF888, SYVN1, USE1, RFC4, TWNK, SRSF7, ZNF200, ZNF787, CARS1, SLC39A13, RPF2, ZNF622, SCNM1, EXOSC4, NKAP, MAPK1IP1L, COA5, HGS, PRKAB1, RALGAPB, COX7A2, PLAA, FUBP3, RPL35A, ALDOA, ARL16, FBXW11, ELP6, CCDC47, LRRC47, RPL10, IKZF4, DAXX, SLC38A10, PPIL1, NGDN, TMEM223, CDK5, RPL11, ZNRD2, YKT6, SUPT7L, MCFD2, CSTPP1, RPS16, XAB2, APPL2, TGOLN2, PPME1, KIF23, SKP2, H4C2, RMND1, SNAP47, WDR36, ALG8, BBIP1, NEK9, C19orf25, TARS1, GANC, COPS5, AP1AR, PIK3R2, ELP3, GRPEL2, TRIP13, STOML1, RB1CC1, CHERP, MINDY3, TBC1D16, COMMD10, INO80B, MOCS3, FRRS1, GON7, LSM3, DEPDC1B, MYBBP1A, MRPL12, NXT2, NKAPD1, SERP1, LRSAM1, RRAS, DDX46, EMC7, LOC730098, CSNK1G2, MFAP1, PCNP, ULK4, CYTH2, SPSB3, TAF3, UMAD1, LYSMD1, FAM149B1, ZNF593, PDLIM5, HIF1AN, BKGD, TMEM9B, SGTA, ATG7, OGFOD2, LMBRD2, C6orf52, ITGB3BP, MAP3K7, ITPRIP, CLPTM1, ERCC5, SIKE1, LRRC49, MTPN, SLC39A9, SNRPB2, BLOC1S4, ZNF2, MICOS10-NBL1, GORAB, ZNF497, OXNAD1, SF3B1, RUSF1, VPS25, H4C9, TFAM, HEMK1, MRM2, RBBP4, GAPVD1, ATP13A1, PTRHD1, PNN, ADAT3, CSNK1A1, SMARCC2, OTUD5, CWC25, FBXW9, GPR108, ACTR3C, BUD31, VIPAS39, EXOSC3, RSPH3, MED11, KIFC1, MICOS10, NDUFB9, THAP1, ADAM17, WDR83OS, NUP88, SAP30BP, C11orf24, BLOC1S1, GFM2, NOSIP, PEX12, RNGTT, NDUFA13, WDR53, SYMPK, TADA3, FSIP1, PPP1R11, RPS27A, NSUN6, HPD, UQCRH, MEIS1, WDR35, SYCE3, GOLPH3, LARS1, MCM7, EIF3I, GALK2, PHF23, HEXA, CFAP298, FKBP1A, SNRPC, LUC7L2, EIF3H, TIMM13, DUSP2, PPEF1, PTPN23, LENG1, C2CD3, SNIP1, KIF22, SNRPD1, FANCL, LRRC8A, HYCC2, SLC4A7, ZNF791, PGBD4, NKIRAS2, TPM3, RRP9, NDUFA2, ATPSCKMT, PPIL4, KLHL20, THADA, DNMT1, ERCC6L2, ORC3, PTGES3L-AARSD1, SDHAF3, ARL4A, GTF2IRD2B, MRPL47, TMEM222, FAM32A, NRAS, DHX38, FAM156B, PI4KA, TPD52L2, MIER1, EIF2B2, TRUB2, CNOT10, VCPIP1, CTSC, ZFP91, RPLP1, URM1, PDCD6, DPP3, COX14, DDX49, BLOC1S5, PGAM5, NOLC1, CCT5, PSRC1, PIH1D1, CSTF2, SMIM14, PSMB7, AHSA1, FCF1, RECQL5, ATP5MK, UBXN6, RPS15, MITD1, RTEL1, UTP11, RPS19, ATP6V0D1, SEC11A, SRRT, GEMIN8, CDCA5, NUDT5, AP5Z1, C19orf53, RPL22L1, PRR3, MCAT, SNRPG, STK11IP, MINPP1, PPP1R35, LPXN, SNUPN, MTIF2, DYNLT2, BOLA2, EXOC2, CDK11B, TNFRSF10B, ZNF398, DPP8, SIRT3, KIF18A, METTL18, UBXN2B, RPL12, DNAAF19, NPAT, ZNF687, CLTA, RPL27A, KIAA0753, RFWD3, TMBIM6, KAT5, TTF1, TUSC1, STOML2, GPANK1, SH3BP5L, TOMM6, SUPT16H, MAD2L1BP, YIPF2, SELENOH, PRKAR1A, POLR3A, XPC, ACTR6, M6PR, ZSCAN22, FBXL19, WDR24, RNF216, TOGARAM1, FOXA3, ZFYVE16, ZNF529, GTF2H1, POLR2M, BTBD1, MPZL3, ATG2A, PAFAH1B2, FASTKD4, TAF10, JOSD2, OGT, RPS6KB2, HMBOX1, NME7, NQO1, ABCC11, DHFR2, DPP9, MFN1, SF3B5, MUL1, MAP3K14, POM121C, FAM156A, CDC40, CDKL3, COPB2, SSR2, USF1, SNRNP200, EDC3, WDR90, SNX12, CLPTM1L, RGPD1, PCGF1, NDUFS3, MRPL20, NGRN, ZNF84, EIF3G, CFAP298-TCP10L, RPL18, NOL7, PSMD13, MRPL21, SNAP23, STK4, RUBCN, GTPBP3, CSNK2B, CKS1B, EME2, DPM2, NECAP2, VRK3, RIMOC1, CIAO1, HSPD1, NUP58, STX16, PSMC4, UBR7, ZNF397, C14orf119, KRR1, COG3, KLHL18, DMAP1, POM121, SETD6, ING4, MAGOH, UTP23, CTU1, TATDN3, NDUFS2, MLLT11, DCAF13, EME1, GABPB2, UBE4A, HSPE1-MOB4, PIGO, PTER, HSPBP1, NOC3L, MYL12A, SENP1, RBM28, HMGXB3, NME1-NME2, PTGS2, BMS1, TSR3, CSTF2T, SLC24A1, TMED10, STX4, GON4L, RNFT2, TMBIM4, RPS3A, PDCD7, TAF7, SPATA17, SEC24C, BBS4, PNKP, MED14, AP1S2, DDX5, IFT74, ZNF594, IFT22, CATSPERD, SRP54, AP1M1, INTS1, TIMM10B, CACYBP, MIMS1, MRPS23, ANKRD34A, CDK13, IP6K2, TSSC4, RBM34, ZSCAN32, PRPF6, PPIL3, C1QBP, TAF11, MYG1, USP19, COPS7A, TSG101, RPS7, ZNF174, CFAP36, GTF2H2, ELAC2, GSPT1, UBL7, NONO, DCLRE1C, PCID2, TRIM4, CORO1C, TOPBP1, ANKRD42, ETF1, USP20, AREL1, POLR2C, LTO1, SLC30A5, PARG, UBR4, SAXO1, OTUB1, KYAT1, LCMT2, INTS4, TBCE, RBM18, VMP1, SPRING1, NDUFS5, VTI1A, RPL32, SMG5, SHPK, C2orf42, PREPL, CALU, ZNF557, OPA1, ZNF408, PGK1, ZNF263, ATR, DHX36, ADPGK, VPS72, NCBP2AS2, SRFBP1, CLHC1, PRKAG1, RUNDC1, SNRPE, COPA, THOC5, YARS1, TIMM23, KDM5A, RPL37, SIRT6, PTK2B, ACAD10, TP53, ZNF473, POLI, PDE12, XRCC4, PRRG2, BOLA2B, DPH3, ARHGAP9, LRIF1, TFB2M, ZDHHC6, RBSN, COXFA4, HSPA9, VPS11, RPL38, LSR, DECR1, TRIP4, STK16, MRPL54, PSME3, ACTR2, RBBP5, MRPS18B, CNST, ZNF546, SUPT6H, PLAC8, ZNF674, TEDC1, TMED7, AAAS, ACP2, SSR4, MAN2C1, DDX19A, ATG16L1, HARS1, SMG7, MCL1, TSSK6, SSR3, ZC3H10, CENPO, TMX1, ADPRM, ERI2, PDAP1, CYP4V2, SF3B2, XKR7, TMEM60, WRAP73, ZNF512, CNDP2, ZNF558, TM2D1, BRAP, RPL21, EIF2B1, MRPL24, DDX27, MTBP, SF3B6, DMTF1, EFCAB11, TAF1C, C19orf44, RPAIN, FLOT1, GIN1, GOLGA3, TM9SF2, CIP2A, COPS2, NELFE, KLHL28, LIX1L, NME1, DIAPH1, CSNK1G1, GLE1, RPS6, PPIP5K2, NUP107, SEC16A, SEC24A, RPS14, TMEM167A, EXOC5, PSMD12, SFSWAP, DCTN5, NOL6, CLN5, EIF2S1, TIGD4, CYB5R4, PROSER3, CDC42SE1, LSM5, C9orf40, DNTTIP1, PTRH2, ZFPL1, CAPN15, GTF2H3, SNAPC5, IQCH, GOLGA1, ALG14, FNBP4, ZKSCAN1, CCNT1, CTR9, TF, SLC25A53, ALG3, RCC1, CBLL1, ZSCAN25, THAP7, SNF8, ZCRB1, TXNL4B, RAB7A, ZNF490, AAR2, SURF6, DDX19B, CCNDBP1, FBXO45, KAT7, CLTC, MCM3AP, CDK17, ODAD3, ZKSCAN4, B3GAT3, ARPC3, FARSA, TAF1D, EIF5A2, SREK1, NAA35, PIGBOS1, DRC9, NBPF11, SART1, EBNA1BP2, DDX42, PSMD8, COG4, ZNF197, PAK1IP1, HIRIP3, MRPS33, THUMPD3, COQ4, ATP5PF, RNMT, LAS1L, SEPTIN10, SLC25A32, ZNF875, POLR2H, CAPRIN2, TMEM234, YIPF3, RPL29, ODF2, PTGES3L, PRORP, MAPDA, ZNF684, RPL15, CXorf58, KDM5C, RAD51, SCO1, SF3B3, ZKSCAN8, C6orf89, TMCO1, MRRF, SPATA33, SLC4A2, TOMM22, AAGAB, CPSF7, SLX1B, MVB12A, LTN1, DPM3, EFHC1, MGAT1, ADPRS, DDIAS, WDR55, POLR3GL, BOD1L1, USP4, EIF2S3, CCAR2, E2F4, ARIH2, PEX2, SPHK2, PPAN-P2RY11, IPO4, SEC22B, ZNF277, GTF2H2C, RRP15, SOWAHC, PIBF1, RPL26, CCDC9, MTMR9, LDAH, GFOD2, RPL24, PPIL2, PFKM, RRAGA, NDUFB5, NUF2, TTC1, SERPINH1, AP3S1, CAMKMT, PPM1G, SUDS3, SSBP1, UBR1, ZNF226, SPTLC1, THG1L, USP9X, RABGEF1, ARK2N, DPM1, NUDCD3, NR1H2, LAMTOR5, TOP1MT, NR1H3, CLASRP, CYB561A3, METTL25B, UGGT1, C8orf44-SGK3, BLOC1S2, MTRF1L, MINDY2, CAGE1, ZNF335, PEX6, ST20-MTHFS, LONP1, GNPTG, TMEM208, CZIB, ARFIP2, MAP3K13, ODR4, KMT5A, NCAPG, MRPS34, WDR45B, H4C8, RABL2B, CENPH, TMA7, ATP7A, NUDCD1, METTL2B, EGR1, C17orf100, TBL3, GABPA, TMEM230, ANKRD24, IPO13, BOLA2-SMG1P6, CUL4A, DNAJC7, BCL2L1, SACM1L, ABCF1
Column: 41593_2025_2050_MOESM3_ESM.xlsx-Supplementary_Table_7-ELK4_all

Paper: PMC12586162 (part 2 of 3)
